Paper: PMC7530678
Source: Rummagene, which extracts columns of genes from supplementary tables. Genes are given as human symbols even where the study used another organism, and not in the table's order.

Column: 41598_2020_Article_73480.nxml--Gene
Caption: five CRSwNP subjects (see Table 2 for patient demographics for PCR analysis). Of the **3**  Nasal tissue gene expressions in CRSwNP compared to controlsS100A9IL1AMMP3MMP7MMP11MMP25MMP28CTSK
Genes (8): CTSK, IL1A, MMP11, MMP25, MMP28, MMP3, MMP7, S100A9
